Paper: PMC10320232
Gene lists read by software from the paper's tables and supplementary files (Rummagene). Names were converted to human gene symbols, whatever the organism studied; row order is not kept.

Column: mmc1.pdf-32-Unnamed_1
Caption: Supplementary Figures S1–S6 and Tables S1–S8
Genes (29): RARRES1, CNTN3, SOWAHA, KLK11, SEMA3F, NGF, ENPP2, WNT9A, FZD8, PAPPA, CRTAC1, DUSP3, TPT1, EPHA10, MFAP3, MAPT, LPA, FGF23, BRD1, EPO, POMC, FLRT2, FGF16, TFF1, GAST, RPGR, MFAP4, OXT, IDI2

Column: mmc1.pdf-34-TDGF1
Caption: Supplementary Figures S1–S6 and Tables S1–S8
Genes (56): SLAMF7, ATRAID, GAMT, CD160, IL17A, LILRA4, DENND2B, HSPB6, CST1, CD248, SEPTIN3, IL5RA, JAM2, SCARA5, KLRC1, LMOD1, IGFBP6, VWC2, TNPO1, CSPG4, BAG3, SERPINA4, TSPAN1, TNFRSF19, SLITRK2, PINLYP, FAP, SOST, CDNF, SCN3B, FGFBP2, ART3, SPINK5, MB, MFAP3L, SEMA6C, CKMT1A, SIGLEC6, ADGRB3, TMOD4, ACTN2, POF1B, CD28, NRTN, AIF1L, TNR, GFRA3, TMED4, CNTN2, GUCA2A, S100A16, SNCG, COMP, DKK4, LAMA1, ITGAV

Column: mmc1.pdf-35-CD2
Caption: Supplementary Figures S1–S6 and Tables S1–S8
Genes (56): AGRN, CD300C, MCAM, MEP1B, CRNN, PLB1, TMEM25, PTPRZ1, RPS10, YAP1, PCDH7, RIPK4, LECT2, PALM, WFDC1, CLMP, SPARCL1, ENO3, PM20D1, ENPP6, TMPRSS15, CYB5A, NTF3, LY9, INSL5, GIP, CSPG5, EDDM3B, TGFBI, SLURP1, NTF4, CD38, TNFRSF17, PI16, BGN, DSCAM, SCGN, PYY, CCN1, PBXIP1, CCN5, CX3CL1, LRP2BP, RTBDN, GPC1, KIRREL1, MEP1A, SELENOP, ADAMTSL5, CST5, MEPE, APOA4, TNFRSF12A, LAIR2, CALCB, CPE

Column: mmc1.pdf-36-TSPAN7
Caption: Supplementary Figures S1–S6 and Tables S1–S8
Genes (56): GCG, NCAM1, WFIKKN2, IL36A, FLT3LG, CLEC7A, AFM, FAM3D, FASLG, AHNAK2, CFB, UGDH, NPY, AGRP, OSMR, F11, PROS1, ZP3, CCL24, ANK2, FGA, PHLDB2, TINAGL1, AGBL2, ASAH2, ANXA10, HS6ST1, CD3D, PPY, ASAH1, PDGFRB, CFC1, SSC4D, ENDOU, SCRG1, GPR37, C4BPB, LRRC38, DUSP29, ENOPH1, LRG1, SSBP1, AIDA, KLK10, XG, RSPO3, C5, MFGE8, SCT, ERBB4, MEGF11, DKKL1, TJP3, TOP1, RICTOR, CA14

Column: mmc1.pdf-37-GRN
Caption: Supplementary Figures S1–S6 and Tables S1–S8
Genes (56): GDF15, TCN2, SERPINA3, CFI, DNM3, ADAMTS1, CBLIF, ALDH2, GBP4, SOX2, CST7, POSTN, SERPINC1, SMAD5, IL17RA, MILR1, GRSF1, CD14, ITPRIP, CTSH, MCEE, SHH, CFH, SESTD1, IFNAR1, GABRA4, CCL19, CSF2, IZUMO1, NEK7, AKR7L, LYPD3, ACADSB, PRAME, KIR2DS4, CMIP, SMTN, PLIN1, KLKB1, PDZD2, DSG4, COL4A4, CRISP3, MAN1A2, ENPEP, SHC1, ADRA2A, GP2, CRELD1, ITIH4, SDC1, FDX1, LBP, MMP10, SERPING1, MRC1

Column: mmc1.pdf-38-CRHBP
Caption: Supplementary Figures S1–S6 and Tables S1–S8
Genes (56): CTAG1A, SULT2A1, FHIP2A, VASH1, FKBP7, NRCAM, CLU, SIRPB1, MRPL24, GSTT2B, UPK3BL1, FCAR, IL12RB2, DLL4, PILRA, MUC16, BPIFB2, RNASET2, IGSF21, CCL20, SCPEP1, JAM3, PILRB, PRSS53, GFRAL, KCNH2, CTLA4, PXDNL, HLA-DRA, NOS3, C1RL, GRIN2B, POLR2A, PROC, OXCT1, CTSO, BST2, LRPAP1, FZD10, C9, DLG4, TREML2, IL3, SIL1, CRELD2, VSTM1, RGS8, NOP56, CBLN1, DPT, LRP2, CSF3R, EDEM2, ITIH1, TRAF3IP2, TRPV3

Column: mmc1.pdf-39-HEPACAM2
Caption: Supplementary Figures S1–S6 and Tables S1–S8
Genes (56): BPIFB1, NELL1, NECTIN1, LILRA5, SV2A, IL6, OSCAR, KYNU, RRAS, PDE5A, FGF9, FKBP14, ERN1, SPINT1, UMOD, MMP12, PZP, PAEP, CALY, MARCO, DDX53, IL9, GADD45GIP1, TK1, SFTPA1, CDCP1, IL17C, CEACAM5, LRFN2, CHCHD6, GBA1, UXS1, FCN1, SCIN, PCSK7, PDIA4, RNF43, PAK4, SERPIND1, THSD1, SIGLEC9, LILRA2, BRK1, PTTG1, TPSG1, NEXN, BTN1A1, TOMM20, ISM2, RBPMS2, SCGB3A2, VWA5A, MATN3, PRKG1, PMCH, PPIF

Column: mmc1.pdf-40-CEACAM6
Caption: Supplementary Figures S1–S6 and Tables S1–S8
Genes (18): CXCL13, L3HYPDH, APOL1, RBPMS, LONP1, FGF7, COX6B1, GKN1, CEACAM18, AOC1, PDLIM5, PTGR1, LRIG1, PPT1, KRT14, SFTPA2, CLSPN, LPP

Column: mmc1.pdf-41-Unnamed_0
Caption: Supplementary Figures S1–S6 and Tables S1–S8
Genes (48): FGF2, CXCL11, PIK3AP1, SIT1, HEXIM1, CXCL9, DFFA, CDCP1, EDAR, PLXNA4, MGMT, HCLS1, NT5C3A, LSP1, ANGPT1, PSMD9, PRDX5, CDHR2, CALCOCO1, LACTB2, LAMP3, HMBS, TPSAB1, SH2D1A, EGLN1, REN, ADA, CLEC7A, OSM, VPS53, DAPP1, ALPP, IFNGR2, HBQ1, NAMPT, PSIP1, TRAF2, TNFSF14, ELOA, IL16, CXCL5, SIRT2, SERPINA12, CCL17, CLIP2, KLK4, CTRC, CXCL6

Column: mmc1.pdf-41-Unnamed_3
Caption: Supplementary Figures S1–S6 and Tables S1–S8
Genes (48): HSPB6, ICAM4, UBAC1, AFP, IRAK1, ITGB1BP2, CA5A, CCL4, CCL20, KLRD1, PRSS27, HGF, VMO1, HNMT, CXCL10, CLEC4D, DECR1, HSD11B1, TRIM21, MLN, GPA33, IL7, NELL1, DCTN1, CCL25, TNFRSF9, CASP2, GOPC, AREG, TRIM5, STAMBP, CD6, IRAK4, AXIN1, FCRL6, MMP12, GLO1, ACE2, RIGI, CCL19, CEACAM8, SCLY, VEGFA, IL6, FUS, IL18, SRPK2, EIF4G1

Column: mmc1.pdf-42-Gene
Caption: Supplementary Figures S1–S6 and Tables S1–S8
Genes (49): IDUA, MYO9B, CNTNAP2, CCL11, RP2, BACH1, FABP2, LPL, NCR1, ADM, KRT19, TGM2, DRG2, CD5, SRC, VAT1, SH2B3, SLAMF7, STK4, PPP1R9B, PTH1R, FAM3B, ZBTB16, SCG2, CCL23, CD22, IL1B, PSPN, CD300E, CST5, PRSS8, C1QA, VSIG2, LAP3, VWA1, TNFRSF11A, TBL1X, DPP10, ITGA6, COL9A1, CDSN, CLEC4C, CD40, TNFRSF13B, AKR1B1, SORT1, INPP1, SCGN, CD84

Column: mmc1.pdf-43-Gene
Caption: Supplementary Figures S1–S6 and Tables S1–S8
Genes (49): GLB1, CXADR, DCBLD2, VEGFD, NFATC3, ITGA11, ITGB6, LILRB4, TNFRSF10A, THPO, BTN3A2, CD83, ACAA1, MILR1, BRK1, CLEC4G, CDC27, CXCL1, USO1, DCTPP1, DNER, CX3CL1, VPS37A, CLEC4A, SPRY2, LEP, IFNLR1, CD8A, SPON2, CBLN4, IL36R, YTHDF3, NCS1, CCL28, GFER, CCT5, SPINK4, IL10, CPVL, CLEC6A, ICA1, CKAP4, LY75, CCL3, XCL1, IL17F, TXNDC15, ITM2A, CD4

Column: mmc1.pdf-44-Gene
Caption: Supplementary Figures S1–S6 and Tables S1–S8
Genes (35): PRDX3, MANSC1, PGF, DCN, CXCL14, FCRL3, STC1, PRDX1, PTPRM, ERP44, GDNF, BIRC2, MMP7, CD244, SLAMF1, NTF4, LIF, THBS2, TANK, S100A16, SFTPA1, PRELP, MASP1, TPMT, PTX3, GALNT7, L1CAM, MERTK, NPY, AMBP, AGRP, BOC, LAG3, MARCO, PADI2

Column: mmc1.pdf-45-Gene
Caption: Supplementary Figures S1–S6 and Tables S1–S8
Genes (36): DGKZ, FXYD5, PCDH1, FLT3, ATP6V1D, CD28, CXCL12, IL13, IL5, SOD2, TNFAIP8, ARNT, EIF5A, GAMT, FOXO3, PAPPA, TF, IL4, PRKCQ, RAB6A, ARTN, CNPY2, TNF, IL12RB1, GALNT3, GGA1, NRTN, TSLP, JUN, JCHAIN, IL2, TPT1, FLT1, AIF1, ACTN4, IL33

Column: mmc1.pdf-88-0_037
Caption: Supplementary Figures S1–S6 and Tables S1–S8
Genes (14): KCNH2, HLA-DRA, KYNU, FGF9, AOC1, PDE5A, ERN1, FCN1, IL6, GBA1, PTGR1, GRIN2B, UMOD, JAM3

Column: mmc1.pdf-88-Unnamed_5
Caption: Supplementary Figures S1–S6 and Tables S1–S8
Genes (12): PDE5A, KYNU, PTGR1, UMOD, FCN1, ERN1, IL6, FGF9, PRKG1, GBA1, AOC1, MMP12

Column: mmc1.pdf-106-Unnamed_3
Caption: Supplementary Figures S1–S6 and Tables S1–S8
Genes (9): GCG, CLEC7A, CRIPTO, MAPT, AGBL2, FASLG, EPO, GPR37, OXT
